Source: Rummagene, which extracts columns of genes from supplementary tables. Genes are given as human symbols even where the study used another organism, and not in the table's order.

Genes (36): ADPGK, ATF7IP2, BRMS1, BTAF1, BZW2, CCDC174, CIAPIN1, CLN5, COPS5, DCP2, DNAJC3, GIMAP2, GOLPH3, KATNBL1, KIN, LDLRAP1, LYSMD2, MIGA1, NENF, NFATC3, NIPSNAP2, NTMT1, PHF10, PSMC3, RNF10, SEC31A, SLC25A39, STAT6, SUCLG2, SUCO, TASOR2, TDG, USP15, USP16, VHL, ZCRB1
Column: 41698_2025_1236_MOESM1_ESM.pdf-894-SPG7

Genes (36): CCT7, CRNKL1, DAZAP1, DGKZ, DNAJC9, FBXW11, FLOT1, GALNT1, GLRX3, GOLM2, GRK2, HAGH, HK1, LIMS1, M6PR, MAGT1, MED21, MTR, MVP, NMI, OPA1, OPTN, PDXDC1, POLR2J, PTRHD1, RAP2B, SMAD2, SMARCD1, STX17, TAF15, TIMCC, TMEM160, TMEM70, UTP23, ZBTB24, ZCCHC8
Column: 41698_2025_1236_MOESM1_ESM.pdf-895-MPHOSPH9

Genes (36): ABCE1, ADI1, ARL16, ATG5, CA5B, CDK2AP2, DHX38, DUSP1, EBP, EED, ELF2, FBXO3, GNB5, HNRNPL, ING5, ITGA6, JARID2, KPNA2, LSM14A, MOB2, MRPS10, NDUFAF3, NR1H2, PDE4DIP, PIP4P1, RAB1B, RNF115, RNF139, SEC63, SECISBP2, SF3B5, SRSF4, TMEM50B, TTC39B, VCPIP1, ZCCHC2
Column: 41698_2025_1236_MOESM1_ESM.pdf-896-ITPKB

Genes (35): ADAR, ANTKMT, ARL8B, BCL7B, C1orf52, CD28, CD6, CIAO1, CTNNBL1, DENND2D, DPM1, EMC7, ETHE1, FAM76B, GPI, MAPRE2, MMADHC, MRPL40, MRPS31, NHP2, PDCD6, PIAS1, PLEKHA1, PPP2R5E, RBL2, RICTOR, SIRPG, SLC7A6OS, SUSD3, TARDBP, TMEM14C, TRPC4AP, UBE2J2, UQCR10, ZBTB10
Column: 41698_2025_1236_MOESM1_ESM.pdf-897-RNF114

Genes (35): BNIP3, CAMLG, CCT3, CENATAC, COA1, COQ10B, DHX30, DNAJB9, FAM50A, GFUS, HMGA1, KDM4C, MAML2, MED29, MGA, MIA2, NGLY1, NSMCE1, PAFAH1B2, PEX16, PHF14, PSMC1, RAPGEF6, RPA3, SLC3A2, SMARCA4, SOD1, STAG2, TGOLN2, THUMPD1, TMEM126A, TTN, TXNL1, YPEL2, ZNF326
Column: 41698_2025_1236_MOESM1_ESM.pdf-898-PPP2R2D

Genes (35): ANKRD10, ANP32A, ANXA7, AP3B1, ATP6V1H, BOD1L1, CDC5L, CLPP, DHX8, DNAJC7, EFCAB14, HECTD1, IKZF3, KHSRP, LYRM4, NDUFA11, NPAT, OGFR, PMF1, PPP1R35, RAB6A, RASA1, RBM23, RGS14, RPS6KB1, RWDD1, SNF8, SRFBP1, SRSF10, SSNA1, SYNE1, TBC1D2B, TMEM141, TXNDC9, ZNF292
Column: 41698_2025_1236_MOESM1_ESM.pdf-899-LBR

Genes (35): AIDA, ANKRD49, AUP1, BECN1, BLOC1S6, CDC26, CHD3, CLIP1, CNTRL, DCTN6, DUSP11, EGR1, ELP2, FOXJ3, GANAB, HAT1, IGF2R, ILKAP, LAMTOR1, MYDGF, NDUFB4, NLRP1, OCIAD2, OGA, PGRMC2, POLR3E, PSMA1, PSMB5, RAB3GAP2, RCN2, RTF1, SMARCE1, TMEM238, TPGS1, TSPO
Column: 41698_2025_1236_MOESM1_ESM.pdf-900-CDK6

Genes (35): ACTR6, ARHGAP9, BRD4, CARD8, CCDC88B, CD5, CHST11, CTSA, CWF19L2, DDIT4, DMAC2L, FNBP4, GADD45B, HNRNPH1, MX1, NCOA7, NEMF, NKAP, NSD1, PDE7A, POLR3GL, PSMD2, RAB4A, RNASEK, RNF7, RPS19BP1, SEC22B, SLC25A37, THOC2, TMEM208, TMIGD2, TOX4, UCP2, ZEB1, ZNF277
Column: 41698_2025_1236_MOESM1_ESM.pdf-901-FGD5-AS1

Genes (34): BORCS5, C5orf24, CBFB, CFAP97, COPZ1, DECR1, DENR, DYRK2, ERGIC2, ERGIC3, EXOSC9, FBXO34, FRA10AC1, GOLGA7, GOLGA8B, HLA-C, INO80D, IP6K1, KANSL1, MEAF6, MRPL22, NPIPB5, PCGF5, PMVK, PPP1R11, PPP2R3C, RALY, RILPL2, STAT5B, THAP12, TRIM33, UGCG, VPS29, ZNF33A
Column: 41698_2025_1236_MOESM1_ESM.pdf-902-KXD1

Genes (36): ARPC1B, ATIC, C19orf25, CCDC82, CCS, CHMP4B, EPC2, ETFRF1, FBXL15, FBXO33, FBXW5, FKBP3, GLCCI1, GMCL1, GPS2, IARS2, IDH3B, MRFAP1, PDS5B, PSMG2, PTPN11, RNMT, RPA2, SDF2, SDHA, SDHB, SDHC, SEL1L, SNX1, SRSF6, TBCC, TMEM165, TRAM1, UFC1, USP53, ZNF800
Column: 41698_2025_1236_MOESM1_ESM.pdf-903-SF3B3

Genes (35): ARID1A, ATXN3, BMS1, CNPY2, EMC3, FOXO3, GHITM, H2AC20, HINT2, IKBKB, INPP5D, ITGB1BP1, MAPKAP1, MKRN1, MLXIP, MPC1, MRPL23, MYO9B, NCKAP1L, NDUFA2, NUBP2, OSTC, PRPF31, PRRC2A, RERE, SF3B6, SNRNP200, SRA1, STX8, TADA3, THEMIS, TIMM13, TOX, USE1, VPS26A
Column: 41698_2025_1236_MOESM1_ESM.pdf-904-SRPK2

Genes (36): BSG, FMR1, GIMAP6, HERC2, HIKESHI, HSPA1B, HTATIP2, IQGAP2, ITPA, KPNA5, KRAS, MRPL42, NDE1, NDUFAB1, NUB1, NUMA1, PFDN1, PHAX, PIBF1, POLR1F, PRPF8, PWP1, RETREG3, RNF187, RNF4, RPS6KB2, RTCB, SELENOM, SNX6, TERF1, TGS1, THOC1, XPC, YTHDC2, ZBTB16, ZMYM5
Column: 41698_2025_1236_MOESM1_ESM.pdf-905-ZNF655

Genes (35): ABHD14A, ABLIM1, AP2S1, BCAS2, BTG2, CMC1, DICER1, EIF5A, ENOSF1, FAF1, GGA1, GOPC, GPR174, MPLKIP, MRPS21, MSL3, NGDN, OSBP, PBRM1, RBM4, SNRK, SPTBN1, SRSF1, STX12, THAP11, THYN1, TIPRL, TMEM263, TSLIG1, TSPYL1, TTC1, UBE2V2, UBL3, VEZT, VIRMA
Column: 41698_2025_1236_MOESM1_ESM.pdf-906-MRPS26

Genes (35): ALG5, ANKZF1, ARL14EP, BAZ1A, CBX5, CCDC28A, DEDD2, DGUOK, DLG1, EMD, FOS, ICE2, LAPTM4A, MON2, MTERF4, P4HB, PCNP, PHC3, PIK3CA, PKN1, PPIE, PRKAG2, PSMD12, RLF, RPIA, RTN4, SGK1, SRM, SUMO3, TAF3, TMX4, TRIM13, TUT4, USP14, XPO6
Column: 41698_2025_1236_MOESM1_ESM.pdf-907-COA6

Genes (35): ABT1, ARID1B, BAX, BCL2A1, C1orf122, CAPN1, CD2AP, CDR2, CHCHD5, COMMD7, COX19, CRELD2, CTDSP2, DCAF5, GNL1, GPATCH2L, GTF2F2, HMGXB4, HOOK3, KIAA1143, LTBP3, MRPL3, MSL1, PIK3R1, PNKD, PTAR1, SCAPER, SH2D1A, SP110, SUPT20H, TNIK, UPF3B, ZBTB7A, ZFAND2B, ZNFX1
Column: 41698_2025_1236_MOESM1_ESM.pdf-908-CARHSP1

Genes (30): B3GAT3, C22orf39, CAMTA1, CORO7, DPP7, FABP5, FRYL, GLYR1, ITGAE, KAT6B, KMT2B, MRPL19, NCBP2, NOPCHAP1, PAN3, PCMTD1, PLEKHJ1, PPM1B, PPP2R5A, PSMD9, SOS2, STN1, SUMF2, TINF2, TRAPPC4, TSN, USF2, WBP2, ZNF622, ZNF83
Column: 41698_2025_1236_MOESM1_ESM.pdf-909-SHPRH

Genes (31): BATF, CARD16, CCR7, CD48, CD63, CXCR6, DDX3Y, FHIT, FOSB, FOXP3, HSPA1A, HSPA1B, IL32, JUN, KLF2, LEF1, NOP53, NR4A2, PARP14, PRDM1, PTGER4, S100A4, S100A6, SC5D, SCML1, SLC2A3, TCF7, TNFRSF18, UTY, YPEL5, ZNF331
Column: 41698_2025_1236_MOESM1_ESM.pdf-914-gene

Genes (35): ACTN4, AIF1, ANKRD28, ANXA2, CD55, CLIC1, CTSC, CYBA, DUSP4, EEF1B2, EFHD2, EIF3E, HLA-A, HSP90AA1, IL10RA, LAYN, LGALS3, LY6E, MCUB, MYO1F, NCF4, NDFIP1, NOSIP, PABPC1, PLAC8, RASGRP2, RUNX3, SH3BGRL3, SPATS2L, TNFRSF1B, TNFRSF4, TRABD2A, TSHZ2, TXK, TYMP
Column: 41698_2025_1236_MOESM1_ESM.pdf-915-CYTOR

Genes (31): ACTN1, AK5, ANKRD55, APBA2, AREG, ATM, C1orf162, C9orf72, CAPG, CCL5, ENTPD1, GALM, GBP5, IL2RA, JUNB, JUND, KLF3, LAIR2, LDLRAP1, LGALS1, MYL6, NIBAN1, PHLDA1, S100A11, SELL, SH3YL1, SLAMF1, TMEM243, TNFRSF9, TXN, ZNRF1
Column: 41698_2025_1236_MOESM1_ESM.pdf-916-CD99

Genes (34): ACTB, ANXA5, AP3M2, CD82, CHMP1B, CST7, CTSA, CTSD, EEF1A1, ENO1, FLNA, GAPDH, GZMA, IFI27L2, IKZF2, IL1R1, IL6ST, ITGB1, LYPD3, NICOL1, PHPT1, PLEKHF1, PMAIP1, PPP1CA, RBPJ, REEP5, RETREG1, RHOC, S100A10, SARAF, SAT1, TNFSF8, UBB, UBC
Column: 41698_2025_1236_MOESM1_ESM.pdf-917-IL2RB

Genes (34): ARHGEF12, C12orf75, CACYBP, CCL20, CKLF, CTSH, CXCR4, DUSP1, EIF2S3, ELOB, EMP3, FURIN, GARRE1, HLA-C, HLA-DRB1, IL2RG, ITGA6, LMO7, MT1E, MYO1G, NACA, NKG7, PKM, PLP2, RIPOR2, RNASET2, RTKN2, SMCHD1, TGFBR2, TPI1, TPT1, UBA52, VIM, ZBTB10
Column: 41698_2025_1236_MOESM1_ESM.pdf-918-GNA15

Genes (36): AHNAK, ARL4C, ATOX1, CD58, CEMIP2, CERS6, CGAS, CTSZ, CYSLTR1, DNPH1, DUSP16, FAM177A1, FAM89B, FAS, FCMR, MARCKSL1, MXD4, NAP1L1, NDRG1, NDUFB2, NUCB2, PERP, PMVK, PRDX5, PRR5, PSMA7, PTPRJ, RAB11FIP1, RORA, SDCBP, TIGIT, TIMP1, TMEM50A, TXNIP, UCP2, VAV3
Column: 41698_2025_1236_MOESM1_ESM.pdf-919-RNF213

Genes (33): ABLIM1, ACAA2, ANXA1, APOBEC3G, ARL3, CCDC107, CCR6, CHMP2A, CHST12, CORO1B, DBI, DYNLL1, GIMAP2, LAG3, MAN1C1, MCAM, NDUFA1, NINJ1, PDE4A, PSMB3, RAC1, RIC3, SEC14L1, SEC61B, SH2D2A, SPOCK2, SURF4, TNFRSF25, TNRC6C, UBL5, VPS37B, YWHAH, ZEB2
Column: 41698_2025_1236_MOESM1_ESM.pdf-920-RGCC

Genes (35): ALOX5AP, ARMH1, ATP5F1E, BTG1, CCND3, CD7, COX17, EIF5A, EPB41, GATA3, GCNT4, GLIPR2, GYG1, GZMK, HLA-B, HLA-DPA1, HOPX, JPT1, KAT2B, LCP1, LMNA, MICAL2, NAMPT, NSMCE3, OSTF1, PAXX, PIM3, PRKCA, PSMC4, PSTPIP1, PTMS, SEC61G, SERINC5, TAMALIN, TBCB
Column: 41698_2025_1236_MOESM1_ESM.pdf-921-CTLA4

Genes (35): ALG13, ATP6V0B, BAK1, BCAS2, CASP8, CD2, CFL1, EIF4B, FAU, FRMD4B, GIMAP1, HSPE1, IQGAP1, LASP1, LDHB, MYBL1, NBEAL2, NDUFS6, NPM1, PARK7, PGAM1, PHGR1, PLCB1, PRDX1, PSMB9, PSMD8, PSME2, SEMA4D, SMDT1, SYNE2, TANK, TESPA1, TNIP1, TOMM7, TPM4
Column: 41698_2025_1236_MOESM1_ESM.pdf-922-MFSD10

Genes (36): ACP5, ADAM19, ARL6IP5, BCL11B, CAPNS1, COA3, COMTD1, COPE, FMNL1, FYB1, GALNT10, GLRX, GNB2, GNG2, IL18R1, INPP4B, LSP1, MAP3K8, MAST4, METRNL, P4HB, PASK, PDE4D, PNRC1, POLR2L, POMP, PSMB1, PTTG1, RAPGEF1, RELB, S1PR4, SLC40A1, SMIM12, TAP1, TTC3, VCP
Column: 41698_2025_1236_MOESM1_ESM.pdf-923-TSPO

Genes (34): ADRM1, AHR, ALKBH7, ANK3, APOBEC3C, BEX2, CCND2, CFLAR, COTL1, CRYBG1, EEIG1, GBP2, GNG5, GPR183, GSDMD, IL12RB1, IL4I1, LAMTOR2, MKNK1, MYL12A, PBXIP1, PFN1, PREX1, PRMT9, PSMB6, PTPN22, SEC11C, SELENOK, SELPLG, SGK1, SOX4, TNFSF10, TRAF3, ZC2HC1A
Column: 41698_2025_1236_MOESM1_ESM.pdf-924-ADPRM

Genes (35): ABI3, ANXA6, AP1S1, ARPP19, ATP13A3, ATP2B4, CD79B, COPS9, DOK2, FAM117B, GAB3, GTF2B, HPGD, IL7R, ISG15, ITM2C, KLRB1, MAP2K3, MAP4, MRPS6, NDUFA6, NOP10, PRELID1, RBX1, RIPK2, SAMSN1, SDF4, SESN3, SNAPC1, SSBP4, STIP1, STK4, STN1, SYNGR2, SYT11
Column: 41698_2025_1236_MOESM1_ESM.pdf-925-NCR3

Genes (35): ATP5ME, BACH1, BACH2, CALM3, CCDC167, CHMP1A, COX5A, DGLUCY, DNAJC1, DYNLT1, ECH1, EML2, ERP29, FAM133B, HLA-DPB1, IFNGR1, LDHA, LIMS1, MAF, MAML2, MAN1A1, MIF, NDUFA13, NSA2, PTPN7, RAB27A, RASGRP1, RDX, SASH3, SLA, SLC3A2, STAM, STING1, TNIP2, VAMP8
Column: 41698_2025_1236_MOESM1_ESM.pdf-926-PPP1CB

Genes (33): AKIRIN2, ATP1B1, ATP1B3, ATP5MC3, BSG, CELF2, CHMP4A, FBXO32, FOS, GK, GPR132, GZMB, HCST, HLA-DRA, IFI44, MAPKAPK2, MT2A, MVD, MYL12B, PDIA6, PPP3CA, RASSF5, RHOA, RNF125, RNF138, SQSTM1, SRSF3, TMEM123, TOR1A, TRAT1, TRIM44, TUBA1C, UQCR10
Column: 41698_2025_1236_MOESM1_ESM.pdf-927-UBE2S

Genes (35): ATP5F1B, ATP5MF, BZW1, CASP1, CD3D, CISD3, COX7B, DNAJB9, EIF2A, FBXW5, FERMT3, GOLGA8B, GSTP1, GTF3C6, H1-4, HAX1, HTATIP2, ILK, LAX1, LEPROTL1, LMAN2, MIEN1, MRPL18, MTCH2, NDUFB7, PRKAG1, RABAC1, ROMO1, SF1, TCIRG1, TMEM131L, TMSB10, UNC13D, UXT, VCF1
Column: 41698_2025_1236_MOESM1_ESM.pdf-928-PSMB2

Genes (36): ARHGDIB, ARPC4, BHLHE40, BST2, CCNI, CD83, CLTB, CRIP1, CUL9, GFUS, GPR108, H1-2, HSPA8, IER2, ITPA, JAML, KDM5B, KRR1, LITAF, MOB3A, MRPL51, NCOR2, OPTN, PARVB, PFDN2, PGAP1, PHTF2, PPIB, PPM1G, RNF187, SLC6A6, TGFB1, TRA2B, TRADD, UQCR11, ZBTB38
Column: 41698_2025_1236_MOESM1_ESM.pdf-929-RPN2

Genes (35): ACOT9, CAP1, CD52, CD8A, EID1, ELF1, ERN1, FAM53C, FIS1, FKBP5, FOXP1, FRAT2, GPR18, HNRNPA0, JMJD6, KRTCAP2, LFNG, MAL, NME1, PHLDB3, PITPNM1, PRDX2, RASA3, RNF139, RNF181, SBDS, SCML4, SOD1, SQOR, TALDO1, TBK1, TIMM8B, TMEM107, TTC14, TTC39C
Column: 41698_2025_1236_MOESM1_ESM.pdf-930-VPS25

Genes (34): ADD3, BCL7C, BCL9L, BLM, BNIP3, CCNG2, CMTM6, DERL1, ETV3, FBL, FCGBP, FHIP2A, LBH, LPAR6, LYPLA2, MBD2, MRPL27, MTERF4, NAF1, PCNX4, PFDN5, PHF1, PLIN2, POLR2G, PRMT2, PRNP, RASGEF1B, SDF2L1, SEPTIN11, SMS, TSPAN5, TTC7A, TUT4, UQCC3
Column: 41698_2025_1236_MOESM1_ESM.pdf-931-EEF1D

Genes (35): ACTG1, AHSA1, ARPC5L, B2M, CAMK4, CDC42EP3, COMMD4, CREB3L2, DDIT3, DDIT4, DNAJA1, EOLA1, GLB1, GUK1, ID2, ITGA1, KLF9, MASTL, PDCL3, PGK1, PPP1R14B, PYCARD, SERP1, SIT1, SLIRP, SSNA1, ST13, TFRC, TMEM258, TSPYL1, UQCRC1, YES1, YWHAB, YWHAQ, ZFYVE28
Column: 41698_2025_1236_MOESM1_ESM.pdf-932-ITGB7

Genes (35): ACTR1A, ACTR1B, AQP3, ARF6, ARID5B, BBIP1, BEX4, CD3G, CHD4, CMTM8, CRELD2, DPH5, FKBP11, HERPUD1, HINT1, HIP1R, HNRNPLL, HSP90AB1, IFI35, MAPKAPK3, NEU1, OAT, P2RY10, PFKFB3, PLIN3, PPP4C, PRF1, PSMA5, PSMD7, SHKBP1, SRP19, TLN1, TMEM167A, TPP1, TWF2
Column: 41698_2025_1236_MOESM1_ESM.pdf-933-RSL24D1

Genes (33): ACAP1, ARPC1B, AURKAIP1, AUTS2, CMTM3, DCPS, DCTPP1, DHRS7, EIF3F, GMFG, IER5L, ISOC1, ITGB2, LAMTOR5, LSR, LST1, MRPL41, MTMR6, MVP, MYO5A, NDUFB1, PSMA4, PSMD3, SAR1B, SETD7, SLC1A5, SNRPD3, SRI, TMBIM6, TMED9, TMEM205, UQCRQ, ZNF10
Column: 41698_2025_1236_MOESM1_ESM.pdf-934-UBE2I

Genes (36): AAMP, ANAPC16, ARHGAP18, ATF3, ATXN1, BTG3, BUD31, C12orf57, CCDC71L, DSE, EIF6, ESYT1, EVL, GSTO1, LAPTM4A, LPXN, LTB, LUZP1, MRPL36, MRPS12, NDUFA2, OAZ1, PET100, PPA1, REEP3, SLA2, SPART, TAF4B, TMSB4X, TPMT, TSSC4, UBE2L3, USP53, VOPP1, YBX3, YIF1A
Column: 41698_2025_1236_MOESM1_ESM.pdf-935-B4GALT5

Genes (35): ABRAXAS1, ACSL6, ANP32E, ATP6V1D, BAD, CAPN2, CD3E, EHBP1L1, EHD1, FABP1, IFITM2, MAP1LC3A, MRPL28, MSL3, NT5C, OTUD5, RAC2, RALGDS, RFTN1, RNPEPL1, RUBCN, SCAND1, SERF2, SKAP2, SSH1, STK24, TBCC, TFF3, TNFSF13B, TOMM20, TOP1, TRAPPC1, TUFM, ZDHHC18, ZNF267
Column: 41698_2025_1236_MOESM1_ESM.pdf-936-NDUFA3

Genes (34): AKNA, ARF1, CDC42, CIB1, CMPK1, COX6A1, CYTIP, EMC3, ERAP2, FIBP, FKBP2, FUS, GABPB1, GIMAP7, GNAS, HADHB, HDIP1, IKZF1, ITGAE, LYST, MLLT3, MYADM, MZT2A, NAA50, ORAI1, PAK2, PBX4, RAB8A, SORL1, SPPL2A, TMC8, TRAPPC2L, WIPF1, ZNF141
Column: 41698_2025_1236_MOESM1_ESM.pdf-937-TSC22D3

Genes (36): ATP5MK, BBLN, BBX, CD151, CEBPD, CORO1A, COX8A, COXFA4, DUSP8, EEF2, FAM50A, FAM53B, FDPS, GXYLT1, HNRNPA1, HSBP1, HSD17B10, IPCEF1, LY75, N4BP2, PGRMC2, PHB1, PLAAT4, PSMD2, RANBP1, RHOG, RNF166, RNF7, SAMHD1, SH3GLB1, SNF8, TIFA, TPM3, TRAF3IP3, ZFAND1, ZNF891
Column: 41698_2025_1236_MOESM1_ESM.pdf-938-SERPINB9

Genes (36): ATP6V0D1, BCAS4, CD27, CD74, CDKN2AIP, CERK, CIAPIN1, CTSB, DYNLRB1, EIF3M, FTL, G3BP2, GCHFR, GDE1, GLCCI1, H1-3, ITGA4, LAT, LETMD1, MRPL58, MRPS34, N4BP2L2, NDUFA8, NDUFB10, NFATC1, OXNAD1, PDCD4, PPP1R2, RNF157, SEM1, SIRPG, SLC25A11, SPCS2, TIMM22, YARS1, YIPF3
Column: 41698_2025_1236_MOESM1_ESM.pdf-939-PTGER2

Genes (33): ARPC3, BARD1, CAPN1, CCDC12, COMMD5, CSGALNACT1, DNM2, DYNC1I2, EIF4A3, GCC2, HIVEP1, LCLAT1, MGAT1, NAB1, NUCLEOLIN, OGDH, PA2G4, PCBD1, PDCD1, PIK3IP1, POLR2I, PPP1R16B, PPP2R5C, PSMC5, RAB1B, RALY, SF3B5, STARD7, TMEM106B, TMEM208, TRIB2, TXNDC17, UNC119
Column: 41698_2025_1236_MOESM1_ESM.pdf-940-HEBP2

Genes (34): ARF5, ARHGDIA, ATP5MC2, BCL3, CCDC88B, CCL4, CD37, CHST11, CSNK1G3, CYB561D2, DRC9, EIF3H, EML4, GYPC, HBS1L, HIGD2A, HTRA2, IFI6, ITGB1BP1, LAMP1, LAMTOR4, MAP7D3, MCRIP1, MYDGF, ORMDL2, PLSCR1, RCAN3, SUSD3, SYPL1, TLE1, TOMM5, TRPC4AP, TUBB, ZBTB16
Column: 41698_2025_1236_MOESM1_ESM.pdf-941-CSTB

Genes (35): AGPAT2, AP2S1, ARFGAP3, ARLN, BCL2A1, C19orf53, CENPX, CPD, E2F3, FCGRT, HMOX2, LAMP2, MAP4K1, METTL4, NAA38, NEK7, PIEZO1, POP4, PTGES3, RAB8B, RAMAC, SDCCAG8, SEC11A, SELENOH, SH3BGRL, SNRPD1, SQLE, THUMPD3, TLE5, TTPAL, UBE2A, WASHC3, WDR1, ZDHHC24, ZFP36L1
Column: 41698_2025_1236_MOESM1_ESM.pdf-942-TTC32

Genes (35): ACADVL, ARHGAP5, ATP6V1F, BRD9, CAPZB, CCNL1, CCR4, CDK2AP2, CHMP3, COX7A2, CYSTM1, EIF3L, FBXL15, GPAA1, GTF3C1, H2AZ2, MICOS10, NINJ2, OGA, PDZD11, PHACTR2, PIM1, PSMB8, RGS10, SH3KBP1, SNRPD2, TAB2, TATDN1, TBCD, THADA, THOC7, TMEM160, TRAF1, VPS28, ZNF506
Column: 41698_2025_1236_MOESM1_ESM.pdf-943-SNRPC

Genes (36): ATP5F1D, ATP5MG, CAST, CHMP7, CHORDC1, DIAPH1, DNAJB6, DPP7, EIF3J, EIF3K, ENOSF1, FAM219B, FYCO1, GPSM3, HSD17B11, HUWE1, KLF6, KLRG1, LDLR, MRPL15, PHF10, POU2F2, PPP1R18, PSMG3, R3HDM2, S1PR1, SAP30, SMAP1, SOCS3, SP140, SRSF10, STOM, THOC3, USP12, ZBTB20, ZNF791
Column: 41698_2025_1236_MOESM1_ESM.pdf-944-MZT2B

Genes (33): ABHD17A, ACTR2, ATP5PB, CD247, CD59, CITED4, COX5B, CRBN, FXYD7, HECA, KIAA2013, KIF5B, MACF1, MDM4, MRPS18A, MSN, NAPRT, NDUFS8, NME4, NUDT5, PUF60, RHBDD2, RHOF, SEPTIN1, SF3B6, SNRPB, SPCS1, SSR3, TDG, TOB1, TSPYL2, UHRF2, WDR83OS
Column: 41698_2025_1236_MOESM1_ESM.pdf-945-CUTA

Genes (35): ABRACL, AKAP13, ANKRD13D, ARPC2, CD2BP2, CD44, CNOT6L, DCK, DCTN2, FAM32A, GPS1, GRAP2, GTF2H5, KIF21A, LPGAT1, MAP4K4, MEF2D, MTX1, NEDD9, NFAT5, NUCB1, PFDN1, PHTF1, PPIF, PTPN13, RNASEH2C, RRP36, SEC61A1, TMEM222, TMOD3, TSLIG3C, UBXN4, UPP1, ZBTB21, ZDHHC12
Column: 41698_2025_1236_MOESM1_ESM.pdf-946-MRPL13

Genes (35): ATP5PO, BAZ1B, BIRC2, CCNH, CD53, CDV3, COX7A2L, CTSW, CYCS, FKBP8, GIMAP4, GNAI2, GPR65, GPRIN3, HSPD1, KDM6B, KLRD1, LAP3, MRPL52, MX2, NDUFB4, NDUFB8, NDUFS5, PARP1, PEF1, PICALM, RHOT2, RRBP1, SLC25A3, SLFN11, STXBP2, SVIP, TENT5A, TMEM59, VDAC1
Column: 41698_2025_1236_MOESM1_ESM.pdf-947-CDK6

Genes (36): AMD1, CARHSP1, CCDC50, CCDC69, DIP2B, ECI1, EIF3A, ELP6, ESYT2, GET3, GSPT1, HSBP1L1, IFI16, IRF2BP2, IRF7, ISG20L2, MRPL54, MYL6B, NOP58, OTULIN, PMF1, PRMT1, PSAP, RAP1A, RHOH, RSL1D1, SDHC, SLC25A6, SNX20, STK25, SUMO4, TBC1D10C, TMEM11, UBA6, USP36, YWHAE
Column: 41698_2025_1236_MOESM1_ESM.pdf-948-COMMD3

Genes (34): ANXA7, CASK, CYC1, ELOVL1, ENSA, FKBP1A, FOXO1, GADD45GIP1, GBP3, ITM2A, KDELR2, KPNA5, NAPA, NUCKS1, NUP37, PGLS, PHAX, PLEKHA3, PLXND1, PRELID3B, RAPGEF6, RASA4, RBM42, RMND5A, RUVBL1, SKIL, SLC39A8, SNX5, SON, SRP14, SZRD1, TET2, TMCO1, TXNDC15
Column: 41698_2025_1236_MOESM1_ESM.pdf-949-ARRDC2

Genes (34): AARSD1, CCDC124, CCT5, CLTC, COMMD8, DDX18, DNASE2, EBPL, FXYD5, H3-3A, IDH2, IL16, JARID2, LIMD2, LMO4, MAEA, MED8, MRPL40, MRPS21, OS9, PDCD10, PDCD5, PHF11, PHF20L1, PIN4, POLR2F, SLC25A5, SLC35B1, TC2N, TCF25, TERF2IP, TNF, UQCC2, ZNF431
Column: 41698_2025_1236_MOESM1_ESM.pdf-950-APOPT1

Genes (35): ACSL4, ADGRE5, APLP2, ATP5MC1, BABAM2, BAG1, DAD1, DCTN5, DRAP1, EDF1, ERO1B, GRK6, HERC3, IL18RAP, MALT1, MEI1, MRPL14, N4BP1, NDUFA12, NDUFB5, PPP2R1A, PSMD13, PSMD14, PYHIN1, RALGAPA1, RBBP7, REL, SLC8B1, SUB1, TENT5C, TMEM71, TNRC6B, WHRN, YAF2, ZFAND2A
Column: 41698_2025_1236_MOESM1_ESM.pdf-951-NELL2

Genes (33): ACTR3, CA5B, CIAO2B, DUSP10, ETFB, EVI2A, FXYD1, GRAP, LCK, LSM10, MAGED2, METTL5, PDLIM2, PITPNA, PLCG2, PSD4, PSMB7, PSME1, PTP4A1, RAP2B, RUNX2, SCP2, SELENOT, SNAPIN, SNX3, SS18L2, SYNJ2BP, SYTL2, TMED8, UBQLN2, UQCRH, USP48, ZMAT1
Column: 41698_2025_1236_MOESM1_ESM.pdf-952-PARP15

Genes (35): AKAP7, AP2M1, APBB1, ARL6IP4, CHCHD5, COMMD7, CSNK1D, CWC25, DDHD1, DUSP23, EVA1B, GALC, GNB1, HES4, HMGN2, HNRNPD, INTS11, JOSD2, MYO9B, PHF3, PRKCB, PTGES2, PTP4A2, RAN, SLC16A1, SLC16A7, SNRK, ST6GAL1, SUMO2, TMEM14C, TMX1, TNFSF12, TOR1AIP2, TSC22D2, TXNDC12
Column: 41698_2025_1236_MOESM1_ESM.pdf-953-TOX2

Genes (36): ABHD2, ADA2, APEX1, APRT, BMAL1, CCNG1, CHCHD1, COPZ1, GRINA, HSF2, IER5, IL21R, ITFG1, MRPL43, NAA10, OGFRL1, OXLD1, PANK2, PDK1, PHB2, PRKAR1A, RAB5IF, RAB7A, RER1, RGL4, SLFN12L, SLK, SRP9, STK17A, STMN1, SYTL3, TAGLN2, TCTN3, TMEM109, UBR5, VDAC2
Column: 41698_2025_1236_MOESM1_ESM.pdf-954-SLF1

Genes (35): ASPSCR1, ASXL1, BIN1, CCT6A, CFAP36, CNDP2, CNOT11, DDX27, EMC7, FARS2, ICA1, IFFO2, ISCA1, KRT18, LIMA1, MAP3K5, MAP7D1, MGME1, MRPL17, MRPL47, NDUFA9, NSMCE1, POLR2E, PSIP1, PSMA1, PSMB10, RNH1, RTN4, SAMD9L, SKA2, TIPARP, UBE2M, XBP1, ZNF277, ZNF609
Column: 41698_2025_1236_MOESM1_ESM.pdf-955-SELENOW

Genes (35): ABCB1, ADSS2, AKR7A2, BCLAF1, CANX, COX7C, CSRNP1, DERL2, DUSP2, EIF4A1, ELOA, GADD45A, IDS, KMT2E, MPC2, NFKBIZ, NUP62, PARP8, PDXK, PFDN6, PML, POLG, RBM4, RLIM, RNF145, SUPT4H1, TMBIM1, TMED10, TNFRSF14, UGP2, UNC45A, USO1, USP3, ZBTB43, ZC3H12D
Column: 41698_2025_1236_MOESM1_ESM.pdf-956-SYNCRIP

Genes (36): ANKRD10, ANTKMT, B3GAT3, CAMTA1, CCDC66, CCNDBP1, CDKN1A, COMMD1, DR1, DTHD1, FYN, GALNT1, GIPC1, HDAC3, HLA-E, ICAM3, IL4R, ITGAL, ITPKB, METTL21A, NDUFC1, P4HA1, POLM, RTRAF, SECISBP2, SEPTIN9, SHISAL2A, SNAPC5, SNX17, SPCS3, TIMM17A, TMX4, TSR3, UBE2V1, VASP, ZDBF2
Column: 41698_2025_1236_MOESM1_ESM.pdf-957-AKT1

Genes (34): ANKRD26, ARIH1, ARPC5, ATP5MJ, BID, BLVRB, BPNT2, DENND10, EBNA1BP2, ECHS1, EGR1, EMB, ERH, HDDC2, HSPH1, ICOS, IER3IP1, LAMTOR1, LSM3, MDH2, MT1X, NFKBIB, NNT, PPM1A, PPP1R12A, SATB1, SERPINB1, SIPA1L1, SNRPE, TRIM69, TTC39B, UBE2L6, WASF2, ZC3H6
Column: 41698_2025_1236_MOESM1_ESM.pdf-958-STAT4

Genes (36): ARF3, CD69, CIRBP, CLASRP, CMTM7, COG4, CRY1, DPH3, EIF3I, ELOVL5, ERGIC2, HDLBP, HMGN1, KIF20B, MARCHF6, MED28, MRPL4, MYH9, NDUFB3, NRAS, PCSK7, PSMD11, PSMD9, RBL1, RBMS1, SESN2, SLCO3A1, SLFN5, SNU13, SRA1, SRPRB, TLE4, TNFAIP3, UBE3C, ZMPSTE24, ZNF281
Column: 41698_2025_1236_MOESM1_ESM.pdf-959-ASCC1

Genes (36): ANAPC11, ARL14EP, ARL5B, BLOC1S1, CSK, DDX39A, DENND2D, DENR, DPP4, ERCC1, ERF, FARSA, GRHPR, GSTK1, GTF3A, H2AC6, KAT6A, LAPTM5, LNPEP, MAP1LC3B, METTL9, MFAP1, MRPL33, NANS, NRIP1, NSF, PACS1, PDE7A, PRP4K, PRR13, RAB1A, SKI, SPAG9, STAT1, USB1, ZYX
Column: 41698_2025_1236_MOESM1_ESM.pdf-960-BCL2L11

Genes (35): ANKRD39, ARHGAP25, ATP5F1A, C16orf54, CCDC6, CERS5, CYBC1, DDX49, DNAJC8, EEF1E1, ELL, ELOF1, KGD4, MRPS23, NCF1, OCIAD2, POLR3E, RAB10, RGS2, RNASEH2B, SEL1L3, SFMBT1, SFXN1, SIRT2, SLC35H1, SRPK1, SSBP1, SSH2, STARD10, TM2D3, TMC6, TSLIG1, UQCRB, XTBD1, ZYG11B
Column: 41698_2025_1236_MOESM1_ESM.pdf-961-RAB5A

Genes (36): ABCG1, ACBD3, ADA, ATP6V0E2, BORCS7, CISD2, DNAJC10, EPSTI1, EZR, GSS, HELB, HK1, HLA-DQB1, JTB, KCNAB2, KIAA0319L, KMT5A, LPIN1, LYAR, MIB1, MRPS11, PCNA, PDP1, PEBP1, PEPD, PIGBOS1, PLEKHA2, PRDX4, R3HDM1, RETREG3, REXO2, SESN1, TACC1, TMEM219, WAS, ZC3H18
Column: 41698_2025_1236_MOESM1_ESM.pdf-962-LYRM4

Genes (36): ACBD5, AGA, AGPAT3, ANKRD11, ARL8B, ATP5PF, CLNS1A, COX4I1, DNAJC15, DYNC1LI1, EIF1AX, FNBP1, GADD45G, GLUL, GOSR1, KAT6B, MRPS18C, MRPS26, NDUFC2, NEDD8, PFKL, PITPNC1, PPP1R15A, PTPN6, RACK1, SEC13, SELENOS, SERBP1, STX11, TGOLN2, TMEM154, TOX, TPGS2, TUT7, TXLNA, UBE2K
Column: 41698_2025_1236_MOESM1_ESM.pdf-963-UBE2E3

Genes (36): ADK, AKIP1, ATG2A, CARD19, CD320, CD4, CD8B, CLK1, CLPP, CTSS, CYRIB, GOLGB1, H2AJ, MARCHF2, NOTCH2, NPTN, PCMT1, PDE3B, PSMD1, RECQL, RFLNB, RNF216, SIRT1, SLC38A10, SLC5A3, SLC7A6, SMAD7, SNRPG, SRSF7, TAF1D, TFDP2, TMEM230, WDR11, XRCC5, YIPF5, ZNHIT1
Column: 41698_2025_1236_MOESM1_ESM.pdf-964-PMM1

Genes (35): ABCC1, ADI1, ATP6V0E1, CLTA, CTNNB1, CUEDC2, DYNC1H1, EIF1, EIF3D, GLUD1, H2AX, HYOU1, IFT27, ING2, LSM2, MAF1, MRPL11, NDUFS3, PBDC1, PDCD7, PPDPF, PPP1CC, PPP1R7, PSEN1, PSME4, PTPN1, SH3BP1, SLC25A45, TBC1D2B, TNFRSF10A, TUSC2, UBA2, ZBTB35, ZCCHC2, ZFP36L2
Column: 41698_2025_1236_MOESM1_ESM.pdf-965-ZNRF2

Genes (36): AKIRIN1, ANTXR2, ARHGEF2, ATP5IF1, CAMK1D, CCNT1, CYB5R3, EZH2, FOSL2, HERC5, IFIH1, IP6K2, LRRC59, MAP2K6, MED13, MRPL55, MUC2, NABP1, NOB1, PIN1, PLAGL2, PLEKHJ1, PRPF40A, PSMD12, SLC39A7, SPSB3, SPTAN1, SRPK2, TAGAP, TCP11L2, TMEM147, TMPO, TNFAIP8, WDR36, YJU2, ZFP36
Column: 41698_2025_1236_MOESM1_ESM.pdf-966-METTL23

Genes (35): ARL1, CARS1, DAXX, EIF4G3, EPHX2, EPS8, GHITM, HNRNPH1, IDI1, LRRFIP2, LSM6, LYRM9, MRPS7, MTR, MYCBP2, NPC1, OSTM1, PNKD, PPP1R35, RASA1, RNF167, SLX9, SP110, SPINT2, STX18, SYAP1, TCP1, TERF2, TSEN54, TXNDC11, UQCRC2, USE1, VCPIP1, VPS13C, ZNF706
Column: 41698_2025_1236_MOESM1_ESM.pdf-967-HDAC1

Genes (35): AAK1, AIP, ARGLU1, CD47, CDC37, CDKN1B, DHX8, DMAC1, EIPR1, EVI2B, GOLGA7, GRAMD1B, IFNAR2, ISCU, ITPRIP, KRT19, LRPAP1, MFNG, MGRN1, MSRB2, PDE4B, PIH1D1, PNKP, PPID, RIOK1, SKP1, SPRY1, TAPBP, TMBIM4, TMEM223, TRIAP1, UAP1, VAMP2, ZCRB1, ZNF688
Column: 41698_2025_1236_MOESM1_ESM.pdf-968-SREBF2

Genes (34): ATXN10, CD38, CHLSN, COQ10A, CWF19L2, DDX17, DDX21, DESI2, ERICH1, JADE2, MAP2K2, MBNL2, MRPL34, MSH3, MSI2, NHERF1, NPC2, NUDT16L1, POM121, POP5, PPP1R12C, PSMC3, RAB2A, RAP1B, RNF115, RTF1, SLC25A24, SMARCE1, SNRNP200, STX7, TBC1D4, TPD52, TUBB4B, UBE2W
Column: 41698_2025_1236_MOESM1_ESM.pdf-969-DBNL

Genes (36): AFTPH, AGPAT5, ANO6, AP2B1, ATP6AP1, BORCS8, CCDC82, CDC37L1, DEF8, EMC6, FAM117A, FBRS, GLT8D1, GPANK1, H2BC15, ISOC2, KLF10, MACROH2A1, MDH1, MRPS31, MT1F, NDFIP2, PARL, PITHD1, PSMD4, RNMT, RPP25L, SNRPB2, ST8SIA4, STAT5B, TRIM38, TTC19, UBE2N, UGCG, VPS35, WRAP73
Column: 41698_2025_1236_MOESM1_ESM.pdf-970-JMJD1C

Genes (35): ALYREF, ATP1A1, ATP6AP2, BTN3A2, BUB3, CD40LG, CDKN2D, CHCHD2, DAP, DCTN3, DNAJC3, DPM2, GNA13, GPCPD1, HIPK1, MCM6, MICOS13, MR1, MTF2, PARG, PCF11, PCGF5, PIAS1, PIBF1, PSMA2, RAB5C, SAT2, SBF1, SDHAF2, SLC16A3, SLC52A2, TBCA, UBE2H, UPF1, ZNF226
Column: 41698_2025_1236_MOESM1_ESM.pdf-971-TSC22D4

Genes (34): ARHGAP45, ATP5F1C, BANP, BTBD1, CAAP1, CNBP, COX11, CSNK2B, DHPS, FKBP3, GOLM2, LEPROT, LSM8, MRPL22, NDUFS7, OPA3, PGP, POLE4, PYURF, RASSF3, RPA3, SKAP1, SLC25A1, SMAP2, SMC5, SYNE1, TARS1, TRIR, UFC1, UPF3A, VPS33A, ZCCHC9, ZEB1, ZNF397
Column: 41698_2025_1236_MOESM1_ESM.pdf-972-SNRPA1

Genes (35): ADH5, ANAPC7, BLOC1S6, C3orf38, CBLL1, CTSL, EIF2S2, FBLN7, GNL3, HM13, HNRNPDL, IGBP1, LGALS9, LPAR2, LZIC, MRPL23, NDUFV2, NOL7, OLA1, PPP1R10, PSMC2, RBM34, SEPTIN7, SMIM15, SOCS1, SRSF9, SURF2, TMEM242, TRIM11, TXNDC9, UBA1, USF2, YME1L1, YPEL3, ZC3HAV1
Column: 41698_2025_1236_MOESM1_ESM.pdf-973-GUSB

Genes (35): C1orf122, CAT, CCDC85B, CEP43, CHI3L2, CPQ, CRTC3, DGKZ, DGUOK, GFER, H1-10, HMGB2, HMGCS1, HNRNPA2B1, IRF4, MCRS1, MOB1A, MXRA7, NDUFAB1, NDUFAF3, PARP9, PPP2CA, RANBP9, RBBP6, RBM3, RNF5, SDHA, SIGIRR, SPAG7, STX8, TCEAL8, TIMM29, VAMP3, WDR13, ZC3H12A
Column: 41698_2025_1236_MOESM1_ESM.pdf-974-ASH1L

Genes (35): ARRDC1, BOLA3, BRK1, CISD1, COIL, COX6B1, ETHE1, GLO1, GLRX2, KIF13B, LDLRAD4, MAD1L1, NAXE, NDUFA10, NSD3, NSUN2, PABPC4, PARVG, PDAP1, PLEKHA1, PPP6R1, PSPC1, PTBP1, PUS7L, RAD23B, RNF10, SLC25A38, SP100, SSR4, ST3GAL5, TMEM70, TOMM22, TRAPPC2B, USP15, ZNF302
Column: 41698_2025_1236_MOESM1_ESM.pdf-975-B4GALT1

Genes (33): ARHGAP30, ARL4A, BRAF, CAPZA1, CCDC47, CCSER2, CFAP68, CTDSP1, DENND4A, ESD, GNAI3, GPM6B, HAGH, IDH3B, ILF3, KRCC1, LGALS3BP, MARCHF7, MGAT4A, NDUFS2, NXPE3, PRPF38A, RAB14, RBM18, REX1BD, SERPINB6, SF3B4, STK38, TADA3, TRIM4, TRIM56, TXLNG, ZAP70
Column: 41698_2025_1236_MOESM1_ESM.pdf-976-CLPX

Genes (36): ADPGK, ANP32B, B3GALT6, BRD7, CALU, CAMK2G, COA4, COX14, CYB5B, DESI1, FDFT1, GBP1, GOPC, GRAMD1A, KRT10, LY96, METTL26, MICU1, MTLN, NME3, PLPP5, RBM23, RCC2, RNF168, ROCK1, SFT2D1, SMIM29, STAMBP, SYTL1, THEM4, TIMM13, TMEM256, TRABD, VSIR, YTHDF2, ZSWIM7
Column: 41698_2025_1236_MOESM1_ESM.pdf-977-ATXN2L

Paper: PMC12816669 (part 3 of 6)
